Paper: PMC11956211 (part 2 of 2)
Gene lists read by software from the paper's tables and supplementary files (Rummagene). Names were converted to human gene symbols, whatever the organism studied; row order is not kept.

Column: 13062_2025_629_MOESM1_ESM.xlsx-Supplement_Table_S3-Genes
Genes (69): AIM2, ELANE, TP63, CHMP6, CHMP2B, TP73, FASLG, FADD, BNIP3L, TRAF2, CASP4, MLKL, IL18, PPP3R1, APAF1, UNC5B, MEFV, DFFB, GSDMD, RIPK1, IRF1, TLR3, IL1B, HMGB2, CASP7, RIPK3, TICAM1, BAK1, CASP3, CASP2, CASP5, AKT3, CHMP4C, CYCS, CD14, APPL1, DFFA, CHMP7, CHMP4A, LY96, TNFSF10, BAX, TNF, NLRP3, CHUK, CHMP4B, CASP10, AIFM1, UACA, HMGB1, TNFRSF1A, CASP6, CHMP2A, FAS, E2F1, BMF, CASP1, CASP8, GZMB, IL1A, CRADD, YWHAG, GSDME, BOK, CHMP3, IRF2, PYCARD, ZBP1, YWHAE

Column: 13062_2025_629_MOESM1_ESM.xlsx-Common_Genes-13_common_elements_in_DEGs_WGCNA_GeneCards_and_PANoptosis_Genes
Genes (13): FADD, PYCARD, BAX, TNFSF10, CD14, IL18, CASP8, TLR3, HMGB2, CASP1, LY96, GZMB, AIM2

Column: 13062_2025_629_MOESM1_ESM.xlsx-string_interactions_short-node1
Genes (11): CD14, LY96, IL18, BAX, FADD, GZMB, AIM2, TLR3, CASP1, CASP8, PYCARD

Column: 13062_2025_629_MOESM1_ESM.xlsx-string_interactions_short-node2
Genes (10): CD14, CASP8, TNFSF10, TLR3, PYCARD, IL18, LY96, FADD, GZMB, CASP1

Column: 13062_2025_629_MOESM1_ESM.xlsx-Top_12_in_network_Sheet1_ranked-Unnamed_1
Genes (12): BAX, CD14, FADD, TLR3, PYCARD, CASP8, IL18, GZMB, LY96, AIM2, TNFSF10, CASP1

Column: 13062_2025_629_MOESM1_ESM.xlsx-Supplement_Table_S8-gene
Genes (1928): POLR2L, SEC62, ZCRB1, FKBP10, FOXC1, HNRNPU, MZT2B, SPCS3, CLIC4, CYB5R3, SMIM7, HNRNPA2B1, PIGP, SLC35B1, NDUFS8, NDUFB3, PSME2, ANAPC11, MAST4, ZNF706, KDELR2, LRRFIP1, OPTN, MDH1, FNDC3B, PID1, CYBRD1, S100A3, CLTC, REEP5, CAP1, SEC22B, MAP3K8, QSOX1, SMIM14, TMED2, COQ10B, GABARAPL2, PCOLCE2, SPCS2, GALNT1, LIF, SNRPB2, PSMD11, COL3A1, SEM1, SSR1, DDT, APP, AUP1, TMEM165, RNF181, TGM2, PSAP, NDUFA5, HSPA1A, ZFP36L1, NNMT, ELL2, SRSF2, TMEM219, RPL17, GOLGB1, TMBIM4, CHI3L2, AURKAIP1, GRPEL1, TARS1, MRPS15, PSMD6, LGALS3, C1S, DBI, PRDX3, SRP9, PIM3, PPIB, SAP18, NASP, ZNF385D, ITM2A, FXR1, PRRC2C, MTDH, ITGB1BP1, NDUFB8, CMC2, GAR1, LSM6, STAG2, SERTAD2, RER1, CALM3, UXT, LLPH, HNRNPK, MRPL52, PSMB1, SRP19, TRA2B, IGFBP6, SPTY2D1, MRPS21, ZFAND5, SCIN, MAP1LC3B, SUPT4H1, CCT6A, AK1, PTMS, MAGOH, TIMM10, TPI1, COL9A1, ID2, ATP5ME, CSDE1, BRD4, FXYD5, CHCHD2, DYNC1I2, BTG1, ST13, GHITM, MRTO4, NARS1, SYNCRIP, ITM2C, NDUFA1, COX6B1, ATP1B1, SRGN, LPAR1, SRI, RACK1, RBM25, ILF2, ZFAND2A, CTSL, HIGD1A, PRRX1, CD44, SERP1, SF1, SDHD, KIF5B, DPP7, SSNA1, CANX, CHCHD5, ITGB5, BBLN, TOMM22, MXRA7, MRPS12, PPFIBP1, EIF3K, HSPA9, DUSP1, VEGFA, MRPL47, EIF1, CAPRIN1, ITGAE, ZNHIT1, IER2, FST, HMOX1, TRAM1, EMP1, NAA50, SOX4, WSB1, PPP1R10, LSM5, PNP, SRRM2, RABAC1, MT2A, CDC42, VIM, UCHL3, SREK1IP1, EIF5B, UBC, LRP1, PSMB3, GSTO1, ATP5MC3, PAPOLA, WDR43, JAK1, PAPSS2, SDF2, TMX4, RPS4X, PRP4K, DEGS1, ARF1, ACTN1, MT-CO1, CTHRC1, SRSF6, RAB13, BNIP3, PNRC1, CBX3, CCT7, CD55, ARF5, JMJD1C, IFRD1, APRT, S100A1, TRA2A, PRPF38B, EIF1AX, GNPNAT1, GPX4, RPL7L1, SRP72, MT1H, ANXA1, MRPL32, ATP2B1, TCEAL4, STK26, PTGES, H2AJ, NUFIP2, KCNMA1, BCL6, COA4, CALR, RSRC2, SPAG9, CFAP36, POLD2, SEC61B, PSMC5, PHB1, RAD23A, LAMTOR2, CAVIN1, HBP1, CLTA, ARF4, EPC1, RECQL, MICOS13, ECRG4, HSPA4, NDUFAB1, AFF4, HIKESHI, LDHB, CTSB, FBXW11, ARGLU1, NDUFB4, GNAI2, MSMO1, POLR2K, ADRM1, UFC1, RNF13, HNRNPM, TMA7, DRAP1, DEK, PSMG2, FAM177A1, PTMA, SNRPD3, NPTN, COX6A1, GPATCH4, JOSD2, RPL19, HIF1A, MAP4K4, SLC1A5, S100A6, TUBB, UBB, NMB, ARL6IP4, ATF3, ID4, DNAJA1, ATOX1, JAGN1, RPL18A, PSMD8, CHMP4B, CD151, PRR13, CIAO2B, POLE3, SWI5, PDIA6, PSMD12, CLIC1, PCNP, LRIF1, RAPH1, GPRC5A, TIMP1, BPNT2, DNAJB4, DCAF13, MARVELD1, RNPS1, SEC61G, FBXO2, PFN1, EDF1, CUTA, THRAP3, STAT3, TMEM167A, GBE1, RND3, COX14, NDUFB9, HNRNPC, NOP10, ACBD3, HADHA, TIMM13, CSPG4, HBB, RPS3A, YWHAB, RPL6, ANXA7, IDI1, CAVIN3, PFKP, RTRAF, ARPC3, BLOC1S2, KLF6, BLOC1S1, PSMB2, PSMA1, KCNK1, JUND, MMP3, DDX3X, APOD, UQCC2, SAT2, ALYREF, COX8A, ANKRD11, CAV1, CD109, NT5E, PMP22, IGFBP3, TMEM258, RPS27, LTAP1, MAP4, SFT2D1, ANP32B, METTL5, NME1, ERRFI1, COX7A2, LEPROT, CYC1, PSMD7, DNAJC1, UGGT2, ANK3, PGK1, MT1X, YPEL5, NDUFAF2, HSPA8, UQCRQ, SERBP1, CPNE3, NACA, HDLBP, SCARB2, TSPAN3, CCNI, PLOD2, SOD2, KDELR1, TMCO1, CRYAB, CAPN2, MAGED2, TMED10, GABARAPL1, CLU, ATP6V1G1, MDM2, C12orf57, MATN3, DDOST, DCN, GADD45G, CARHSP1, COL9A2, DNAJB11, POLR1D, PSMD4, LRPAP1, UQCRH, PRDX2, SEC61A1, TSC22D3, SERF2, TENT5A, SF3B6, CACYBP, BTG3, NAA10, ABCE1, BAX, HNRNPA1, ZNF385A, TWSG1, HNRNPDL, ASPH, PRELP, PHLDA2, BNIP3L, RAN, ATP1A1, ATP1B3, MRC2, CRTAP, SNX9, FERMT2, FAM174C, NDUFA2, OMD, KIAA0040, ACAN, BCAP29, JTB, SLC5A3, CEBPB, AIMP1, TXN, CHD2, MSN, SELENOF, KPNB1, SDF4, KLHL21, UBE2H, LSM12, EMC6, TRIM44, NEDD8, PCBP2, DNAJB1, NRP2, PSMD1, MT-CO3, VASN, KDM6B, ARFGAP3, CLEC3A, CNN3, MT-ND4L, RGS2, PDCD6, PGM3, TXNRD1, SOCS2, SRPRA, SCOC, ACTG1, CHMP2B, ACTN4, AKR1A1, RPL27A, FOSL1, CKS1B, ARPC5L, SLC7A2, HSPE1, NR3C1, LSM3, PPIC, GLRX5, ANKRD10, PDLIM7, TIMM17A, SBDS, UQCRFS1, RUNX1, SNAPC1, ATP5PO, MRPL20, RPL3, SMOC2, MAFB, XRN2, PPP2CB, HMGN1, MT-ND2, PAPPA, SLIRP, YWHAZ, CXXC5, SRRM1, PRDX6, GOLGA4, H2AZ1, SRP54, SUMO1, NSRP1, LTBP1, RPL32, PABPC4, TIMP3, TXNDC17, PAM, WASF2, TSPYL2, SH3BGRL, TM9SF3, RPL12, RAP1A, RPS2, NQO1, EIF3L, BUD23, MAPK6, BTF3, FTH1, ANKRD28, TMEM147, ARHGAP21, GYPC, MRPL17, GLTP, SUGT1, RPL27, SOD3, IER3, GADD45GIP1, SLC29A1, DYNLL1, FOXC2, MAZ, SYNJ2, SQSTM1, VDAC1, ZNF207, ARL1, KRTCAP2, DENR, MLF1, COX7A1, AKAP9, PLS3, SNX6, LCN2, ITGAV, RELB, DYNLRB1, HLA-A, PRSS23, YIPF5, CCT5, PXDC1, COPE, CIRBP, SRM, MCL1, GTF2A2, SRSF9, JUNB, UBA52, KLF3, IFT57, SAT1, GOLM1, FDPS, SSBP1, SERINC1, MGST3, SRPX2, DNAJC10, HSD17B10, IL6ST, TMEM14C, USP16, CCNB1IP1, ISG20, GLRX2, H1-10, NDUFA3, MLF2, RPLP0, UBXN1, CMPK1, TNFAIP2, HSPA6, ENPP1, TCP1, NCKAP1, TCF7L2, TMED7, VAMP2, BSG, PDCD10, NOP16, CCPG1, RPL28, SPPL2A, RBBP4, MACROH2A1, RETREG1, ELF1, MRPS16, PAIP2, UBE2I, GOLT1B, CCT8, C8orf33, RPS15A, TFRC, REEP3, IFNGR2, ARHGDIA, MRPS34, ERP44, SERPING1, MT1G, COX5A, HNRNPH3, GSTM3, STK24, MORF4L2, ENG, NQO2, FGF1, COL2A1, CDC42EP5, S100A2, NDUFS6, FABP5, CLCF1, PCBP1, PGAM1, EMILIN1, CIB1, ATP5F1C, PSD3, ATG12, CLDND1, MLEC, AEBP1, SNRPB, LGALS1, RPL13A, SNRPA1, STAU1, HM13, TAPBP, RIOK3, ATG101, AHSA1, NANS, SLC25A33, MTPN, TPM2, NUCB2, SPRY2, EMP3, FOSB, PTRH2, NINJ1, EVA1B, IMP4, EIF6, UBE3A, PHF3, CLTB, DDX17, DNAJC19, TNC, EIF4E2, CPE, TUBB2A, RTF2, DAD1, NFIC, HIPK2, EIF3H, RBBP6, NENF, TIPRL, EIF3M, ADIRF, P4HA1, ZRANB2, NDUFB10, KLF10, NICOL1, CCDC47, KTN1, NRN1, GADD45A, H3-3A, NFE2L1, RPL35A, UBL5, HSPA5, PSMC4, CAPZA2, CENPX, IFNAR1, FIS1, KDSR, PNISR, ANXA5, DDIT3, DNAJC3, HYOU1, MTLN, COPS6, RCN2, OCIAD1, P4HB, SEMA3A, DNAJC8, SIVA1, DEFB1, HSPB1, RASSF8, COPS2, ERLEC1, COX20, MEF2A, NFKBIA, HNRNPA3, NDUFAF4, TM2D1, SNU13, NME2, DNAJB6, MMADHC, RPS10, UPP1, SARAF, ODC1, GLIS3, SON, TPM3, ALKBH7, IER5L, KRR1, BGN, VPS25, OSMR, PDLIM4, CLMP, GTF2B, VDAC2, RPS16, RPS25, UBE2N, CHORDC1, HEXIM1, CPEB4, ARL3, UBA2, PPP3CA, TERF2IP, MELTF, PSMC6, MRPL40, UGP2, RAB34, GINM1, MT1F, XRCC6, FAM107B, NDUFB2, ABI1, ATP5MK, SLC39A6, TMBIM6, NUPR1, THBS1, RCN1, RPL29, GOLPH3, TBCB, COMMD6, TMEM50A, MGST1, MT-CYB, AFDN, DNAJC7, MRPL42, MCUB, EIF4EBP1, SCAND1, TOMM5, MRPL54, SEC11C, ORMDL1, NDUFB7, SRA1, CEBPD, STRAP, ANKH, SERPINE2, MT-ND4, CHI3L1, UBE2R2, ABI3BP, PPM1G, PPP4C, DGUOK, NIBAN2, POLR2I, PLPP5, RPA3, PPP2CA, HAT1, TRAPPC4, NOTCH2, SDF2L1, EIF3J, IFITM3, COMT, SCRG1, PDPN, LPIN2, SLC39A7, SERPINA1, AKR1B1, SPINT2, MYADM, NSA2, NDUFA6, IBTK, OSER1, SERPINB6, MRPL27, DCUN1D5, TUBB4B, LPP, RPS23, ATP5F1B, RAC1, PTPN11, GTF2I, SNRNP27, ATP6AP2, HTRA1, MRPL34, CD99, RPLP2, ITM2B, SYPL1, S100A11, PSMB6, AGO2, RBIS, ITPR3, ZMIZ1, LAMB3, CALU, USP53, TSC22D1, LAMTOR5, HINT1, ARPC2, WDR1, NDUFA12, NDUFV2, SKP1, SCAMP2, BTF3L4, FKBP1A, TUBA1B, PICALM, KLF4, RPL36A, CLINT1, CISD2, VMP1, RPL41, TRPS1, ZC3H15, SRPK1, CHD9, PTTG1IP, GSN, CTSD, NUTF2, SNF8, ATP6V0E1, COXFA4L2, SEC11A, PLD3, TRAPPC3, RPL34, LYRM2, MRPL3, GLS, FGF2, IFRD2, GPC6, MRPL18, ATRX, ACKR3, CYSTM1, RPSA, BOLA3, FUBP1, SF3B2, SRSF7, NOP58, BEX3, CALM1, FIBP, FGFBP2, MORF4L1, RPL10A, OGN, WWTR1, TOP1, UBL3, SFPQ, FTL, PARK7, EEF1D, XRCC5, EIF4A1, SMIM26, CHPF, U2SURP, STT3B, RBP4, TGOLN2, TMED9, OS9, CD320, UBE2L3, FAM3C, TXNL1, ZFAND6, HNRNPAB, TAF7, NUCB1, ESD, MAFF, PLAUR, PSMB5, S100B, GSTP1, IQGAP1, ATP5PF, B2M, SLC9D1, RBM17, EIF3E, TAGLN2, MSI2, NDUFA8, PPA1, STK38L, SNRNP70, BANF1, RPS27A, MIF, VTI1B, RPL13, FYTTD1, GNG12, CCNL1, DERL2, PSMA4, PABPC1, CCDC124, OSTF1, NUDC, THOC7, NDUFA13, CD63, RFLNB, GOLIM4, PA2G4, EMC7, NAA20, EIF4H, ACP1, PDIA4, PDCD2, RPL37, POLR2J, PSMB7, TSPO, BEX4, RSL24D1, RHEB, C19orf53, MGP, LUC7L3, ARPP19, TSPAN2, MCFD2, EIF3B, CCN1, YBX1, PSMB4, UBE2A, AOC2, TMSB10, BTG2, METAP2, RPL22L1, CAPZB, SRP14, CBX5, H3-3B, BRD2, RPL36, YIPF3, NBDY, ATP5MC1, TOMM40, SURF4, RPL18, RBM39, STMP1, NOP56, HSPD1, SDC4, ARID5B, PITHD1, COX7B, RWDD1, NAPG, BCLAF1, MTCH1, RPL23, PFDN2, STEAP1, WSB2, DDX5, ATP5MF, NFE2L2, RPF2, UQCR11, GADD45B, NDUFB11, MANF, METRNL, GLRX, GNB1, GPX3, FHL2, HSPA2, TUBB6, AK6, ACTB, EIF3I, SELENOH, YWHAQ, TIPARP, FN1, PPP1R14C, ISLR, IFITM2, ITGB1, DCTN3, TMEM263, ADSS2, COL11A1, C1QBP, TFG, NOP53, OST4, LSM14A, NEBL, TOMM20, COX4I1, YY1, RPS27L, ID1, LMO4, COX7C, MT1M, LSM8, MYL12A, SCAF11, PRDX4, TCEAL2, FRZB, RPS29, RPL4, EIF4E, COX5B, GABARAP, SLC20A1, NFIL3, GALNT15, HLA-E, RCN3, CHID1, TNFRSF12A, GRB2, INSIG1, COL6A1, CKAP4, MRPL57, CAST, SLC25A6, PRRX2, RPL30, ANKRD37, RPL26L1, RPL35, TXNDC15, LDHA, EMC4, ARID4B, SLC25A3, TCEAL9, VGLL4, BRI3, HLA-C, HEBP2, G0S2, FLNA, PURA, RAB2A, SELENOM, RPL31, ACSL4, MT-ND1, MIA, FAM114A1, MAT2A, FAM133B, YIF1A, CNBP, HSPH1, EBNA1BP2, HMGB1, CDC26, SHMT2, PNPLA8, RPS21, TMF1, PRKAR1A, RTN4, SEPTIN7, PDGFA, PTPRE, RGS10, ARPC5, CDC50A, CHMP2A, ZFP36, PLAC9, NDUFB1, CAPZA1, AHNAK, RPL8, UBE2S, CYCS, ANXA2, CFL1, AHI1, BCAS2, CNMD, POLE4, ABCF1, PSMD14, CFAP97, DDX6, HERPUD1, AKAP12, RNMT, RAB21, RPL24, RASD1, RANBP1, RPS15, FKBP8, LRP10, USP14, TIMP2, TIMMDC1, BAG1, RRBP1, RAB5C, RHOB, UBE2D1, MT-ATP6, KHDRBS1, COLGALT2, SAR1A, GTF3A, ATRAID, PDIA3, RPS13, GLUL, FKBP4, MRPL41, HNRNPA0, SMIM10L1, NPM1, SQLE, ERH, PTGS2, BCL10, SDC2, LUM, CHCHD1, EIF4G1, FAM162A, MT-CO2, AP2S1, GLRX3, BCL2, EIF2S2, PDCD5, STK17A, S100A4, RALBP1, CD164, LMAN2, LAPTM4A, LSP1, RSL1D1, ARLN, HMGB2, AP2M1, EMC3, DAP, INHBA, RPS20, MBNL1, SH3GLB1, ID3, ACTR2, EIF1B, KDM7A, ACTR10, MAP2K2, GCLM, ATP5MJ, SNW1, ASS1, MYO10, CDV3, HAX1, CDO1, C1orf122, DPY30, MTHFD2, SH3BGRL3, GEM, FCGRT, SSR3, ATF4, ATP6V0B, ACSL3, DDX46, SPCS1, COPB2, FGFR1OP2, RPS11, SNRPD2, MSANTD3, PCMT1, NDFIP1, TUBA1C, TXNDC12, LAMP1, PRELID1, CILP, IER5, TCF25, TSG101, CCT2, KRT10, CFH, FOS, TCEAL3, ANGPTL4, CWC15, LY6E, HAPLN1, VKORC1, BCAP31, TMEM14B, PSMD13, ELOC, CYTL1, PLEKHA3, CSGALNACT2, TAF10, IER3IP1, SLC16A7, FSTL1, ARL6IP1, SRPRB, SPTSSA, MT-ND3, HNRNPF, EIF5A, DDIT4, SNRPE, ETNK1, DDX18, EGR1, MYDGF, CHAD, RGS16, FGFR1, REXO2, DYNLT3, EIF4B, LSM1, ATP5F1D, SSB, S100A13, CRTAC1, ZNRD2, DYNLT1, BHLHE40, G3BP2, CALD1, IK, MRPL33, CAMTA1, SLTM, COMP, RAB14, VAMP3, DDX3Y, CHD1, TMEM126A, RAB1A, NHP2, RPS28, TM9SF2, CD46, ARPC1B, PPP2R2A, SRSF5, SEC31A, TTC3, EZR, SUB1, SSR4, PDE4B, ORMDL2, RNASEH2C, ARPC4, PSMD2, PHPT1, RPL10, SELENOW, COL11A2, PSENEN, TNFAIP8, CKS2, EIF2S1, DUT, PLXDC2, TYMP, GNG5, HSP90AA1, CCN2, ICAM1, SNORC, SMOC1, POLR2H, YME1L1, URI1, FAP, DNAJC15, ATP6V1F, SSU72, HMGN2, ADI1, PSMA3, CYBA, SLC3A2, ZNF593, FMOD, PTP4A1, SOCS3, COX17, RPS7, RSRP1, TPBG, PPP1R15A, CLK1, DERL1, CHURC1, ARL6IP5, RHOD, RHOBTB3, TRIR, CCDC107, IFI27L2, MRPL14, WTAP, MDH2, PTS, CRLF1, TIMM8B, GTPBP4, MYL12B, RPS19BP1, TPR, SELENOS, COPZ1, MAP2K3, PFDN5, AOPEP, HBEGF, YWHAG, IRF1, PUF60, POMP, NAP1L1, EIF3F, PCOLCE, RPN1, SEC63, DAB2, HNRNPR, NDUFS5, MT1E, TALDO1, EIF4G2, POLR1H, CD59, PPDPF, H1-2, OAZ1, PRDX5, MPLKIP, UQCR10, PTP4A2, RPS12, ATP6V1D, PNRC2, ADK, UBXN4, DNER, ATP13A3, DHX36, WAC, TMEM230, C9orf78, LSM4, SDCBP, MPG, SOD1, SELENOK, GNAS, UQCRB, CTSF, UBE2D2, VAPA, COPRS, LTBP3, PRKDC, KGD4, CAPNS1, IARS1, ATP5F1E, ADAMTS6, LSM7, ERP29, PPIA, CST3, RPS8, SLC38A1, RPL9, GOLGA2, ITPRIPL2, HBA1, TCEA1, CREB3L2, TUFM, RAB10, CTNNAL1, FXYD1, TOMM7, HSP90AB1, OAF, UBE2E3, PPP1CB, CAMLG, BZW1, PRPF40A, COL9A3, CDKN1A, MIEN1, PYURF, EPS8, UBE2V2, RPL26, KMT2E, SFT2D2, DCXR, SOX9, TPM4, MEA1, UFD1, EEF1E1, NUCLEOLIN, AP3S1, AMD1, HSD17B12, S100A16, MRPS6, ATP6V1E1, CCDC59, NDUFAF8, RPS19, UBE2D3, EEF1B2, MAN1A1, NUCKS1, ARL8B, DNAJB9, DUSP14, SNX3, PTPN12, TNFRSF1A, KLF2, HSP90B1, LAMTOR4, MRPS18C, SELENOT, RTF1, BORCS7, NPC2, TMED3, BCAT1, BRK1, ATP5MC2, IL13RA1, TMEM70, TOMM34, TUSC3, COPZ2, C1orf56, LARP6, TRPV4, ITGA5, LIMS1, TRMT112, SOX5, SLC4A7, HDGF, PNO1, SMDT1, HLA-B, PRG4, RBM8A, ZBTB20, MED21, CCDC80, PSMC1, COL6A3, CD9, DPH3, TGFBR2, ETF1, UAP1, CITED4, ELOB, PAK2, TGIF1, DDR2, ATP5IF1, VPS29, CCT3, PEBP1, TPRKB, LRRC59, ANKRD12, CHMP5, DNAJA2, MPZL1, CDC42SE1, MRPL43, PRDX1, RHOA, MPHOSPH8, RPS24, EMP2, TMEM179B, FGFRL1, RPL11, TBCA, SLC38A2, ARRDC3, COPS9, FKBP2, SEMA3C, EIF4A2, TSPAN6, FNIP2, ERGIC2, MRPL21, PPP4R2, CEBPG, RPL21, RPN2, CCL20, TMEM243, UBE2K, UFM1, NOS2, IGFBP7, TP53I13, MT-ND5, SYF2, YBX3, ATP5PD, FUNDC2, EIF4A3, LMAN1, DDX24, PJA2, RNF7, TAF1D, RPL22, AKR1C2, RPS6, RPS17, GSPT1, NDUFC2, PPIG, CSF1, PDLIM5, HP1BP3, PSMA7, TNIP1, CTNNA1, XBP1, LITAF, PIEZO1, ERCC1, RCAN1, GLIPR1, SRSF3, GFPT1, MPC2, MRFAP1, PRMT1, ATP5MG, SF3B1, C11orf96, HSBP1, CAV2, ENO1, YTHDC1, STUB1, RNF19B, SNRPG, TAX1BP1, H2AX, CDK2AP1, LYRM4, COX7A2L, SPARC, WDR83OS, SMOX, N4BP2L2, BIRC3, CYP1B1, H2AZ2, SLC39A14, SERTAD1, ROMO1, TMEM208, TM4SF1, AKR1C1, RPL7A, AHCYL1, TNFRSF11B, TPT1, LSM2, NAMPT, PDAP1, OGFRL1, BMP6, ACTR3, RPS3, AK2, OSTC, NFKBIZ, NDUFA11, VPS28, RPL15, UNC50, PDE4DIP, SLC25A37, HDDC2, SNAI1, NXT1, CD81, RPL5, RGS3, RRP15, RAB18, NR1D1, BAG3, MRPS33, PITPNB, SKIL, RGCC, SGK1, UGDH, COPB1, ADM, HMGA1, C11orf58, COXFA4L3, GAPDH, RPS5, STOML2, STEAP2, FUS, DNAJB14, MXD1, POLR2F, CBR3, LAMTOR1, MRPS23, MESD, PSMC3, KPNA4, OAT, COPA, TXNL4A, VCP, ISCU, TPD52L1, CRELD2, C1D, PELO, RBX1, RRAS, QKI, RPL37A, PPP4R4, ANAPC16, SLC7A5, RPS4Y1, EDIL3, MRPL36, HNRNPH1, RPL38, NTMT1, MYL6, SRSF11, NAA38, RPL23A, UBE2B, TMED4, PLA2G2A, EIF3A, BMP2, NDUFB6, ATXN10, LARS1, SET, CREB3, TLN1, CSNK1G3, TMOD3, EEF2, TMEM59, ACADVL, SERINC3, NOVA1, ACLY, ECHS1, PLCG2, REX1BD, IVNS1ABP, SNRPD1, ENY2, BLOC1S6, RNH1, AKIRIN2, DST, GDI2, CNIH4, DDX21, SUMO2, PMEPA1, CTNNB1, USP12, CLEC11A, RPL39, COX6C, TGFB1, RPS26, RPS14, RPS18, JUN, MED8, P3H2, CSNK1A1, PRNP, YWHAE, RBM3, HSPA1B, RAB7A, APLP2, PTGES3, NDUFB5, TKT, GLO1, CSNK2B, CTTN, YWHAH, RAD23B, ZNF326, LRRFIP2, GRN, NDUFC1, TMX1, PHLDA1, ARF6, MFGE8, IST1, MRPL51, PGLS, PHGDH, DNTTIP2, JMJD6, MED10, BUD31, EIF5, CCT4, HBA2, HNRNPD, UBE2M, CALM2, FAU, CDC37, DNAJC21, SLC25A5, IMP3, TXNDC9, CYLD, CSTB, MOB1A, RPL36AL, S100A10, RHOC, RPL14, VCL, EPRS1, SNRPF, COL5A2, CRIPT, COL6A2, CDC73, SRSF10, C6orf62, TIAM2, CNIH1, PPP1R14B, GPBP1, RPLP1, RPL7, PNN, TNFAIP6, EID1, RAP1B, TPM1, LMNA, TSSC4, NDUFAF3, EEF1A1, SSR2, RPS9, PSMA5, MICOS10, NIFK, COXFA4, TMED5, BIRC2, GUK1, NOL7, SAR1B, SRSF1, PKM, EWSR1, RBMX, PCF11, G3BP1, STIP1, EIF3D, SF3B5, CNPY2, CXCL8, CILP2, GTF3C6, DSTN, NDUFS4, TMSB4X, EIF3G, ARCN1, NELFE
